Paper: PMC10288243
Gene lists read by software from the paper's tables and supplementary files (Rummagene). Names were converted to human gene symbols, whatever the organism studied; row order is not kept.

Column: ADVS-10-2300148.pdf-4-Candidate
Genes (26): AADAT, ACBD5, BST1, CCSER1, CDH12, CDH6, CDH7, COL15A1, CSTL1, DPP6, FAR2, FGD6, GADL1, GLO1, GRID2, KLF12, LIN9, MAGI2, MYL2, PNPLA8, SMARCD3, SYT1, TGDS, TPBG, TSNARE1, ZFAND3

Column: ADVS-10-2300148.pdf-5-Candidate
Genes (20): ADNP, AGMAT, ANKRD44, AOX1, BEND5, BICC1, CARNMT1, ELFN1, EMP2, FBN3, FLRT2, FMO5, LCP2, LEPROT, MDGA2, NCOA4, NEK6, PAQR5, PEDS1, ZCCHC24
